Paper: PMC10767389
Source: Rummagene, which extracts columns of genes from supplementary tables. Genes are given as human symbols even where the study used another organism, and not in the table's order.

Column: main.nxml--Gene
Caption: a subset of 8 genes, which were subsequently utilized in constructing the prognostic model (**Table 5**)  Prognostic immune-related genes for model constructionHAVCR2LAG3PDCD1ENTPD1IL2RATNFRSF18TNFSF14TNFSF4
Genes (8): ENTPD1, HAVCR2, IL2RA, LAG3, PDCD1, TNFRSF18, TNFSF14, TNFSF4
